Paper: PMC8385108
Gene lists read by software from the paper's tables and supplementary files (Rummagene). Names were converted to human gene symbols, whatever the organism studied; row order is not kept.

Column: 41431_2021_872_MOESM1_ESM.xlsx-Sheet1-Gene
Caption: potential candidate genes are listed (full variant list can be found in Supplementary Table **1**)  Supplementary Table 1
Genes (29): PEX6 CDH23 CPAMD8 LOXHD1 ACBD5 TOP2A TSC2 OPA1 CIROZ USH1G LRP1 TTN DNAH11 FSCN2 HGSNAT VPS13D PABPC4L ETV4 DPYD MIGA1 POLI CEP290 UBE2U ADGRV1 STUM ZNF141 WDR19 MPRIP CEP164

Column: 41431_2021_Article_872.nxml--Gene
Caption: The proband of family M68 presented with 20/40 vision in both eyes with −**3**  WES variant list of unsolved cases from our WES study. This includes all identified variants and in silico analysesUnsolved CasesFamily M68AMER1ARAP2AVPR2CRIPAKCSMD2GRM6DNAH7HS6ST2OTOGTRPM1Family M69CC2D2ACROCCCOL28A1FLT4G3BP2LCA5MFN2MST1LMTMR12RNF207SAMD11TBC1D9UCP1Family M71ALKBH5ATG2BELAVL2ELMOD1KIF20BLCORLTAAR1TECTAWTIP
Genes (30): ARAP2 HS6ST2 TECTA ATG2B TBC1D9 CROCC TRPM1 MTMR12 AVPR2 LCA5 UCP1 ALKBH5 DNAH7 LCORL TAAR1 KIF20B G3BP2 MFN2 CC2D2A COL28A1 RNF207 FLT4 ELMOD1 OTOG WTIP SAMD11 ELAVL2 GRM6 AMER1 CSMD2

Column: 41431_2021_872_MOESM2_ESM.xlsx-Sheet1-Gene_Name
Caption: genes are listed (full variant list can be found in Supplementary Table 1 & **2**)  Supplementary Table 2
Genes (70): FAM107A LRRK1 TOP1MT LCORL NEK1 TMEM63C EFR3B APBB1IP BTNL3 ROBO4 FLNC ETFA CR1L LRRC3C LRTM3 ZNF30 DNAH11 ALKBH5 PTPN21 GRB7 RADIL TECTA ELMOD1 GPRC5A ARHGEF16 ANO7 SAP18 ABLIM3 ZNF433 PRSS3 AEBP1 TAAR1 SORL1 KIF20B ANKRD18B NBAS THBS4 PSG5 PALS1 ATG2B DMAC2 CPEB2 LINGO4 COL17A1 EPN2 CNTNAP1 FFAR4 MYH13 SH3TC1 SPACA3 SSBP1 SH2D5 UBAP2 LLGL1 KLHL38 ELAPOR1 MYO1A ANGEL2 ELAVL2 TPTE WTIP THADA SACK1H DVL1 GPR37 MYOF TBC1D9 FER BBOX1 LRRC8E
